Source: Rummagene, which extracts columns of genes from supplementary tables. Genes are given as human symbols even where the study used another organism, and not in the table's order.

Genes (2163): F5 TCF7L1 USP2 ZIK1 HDC ARMCX1 TNFSF8 RSBN1 MTRFR ROS1 SNCG SAMD4A RRAGD GALNS CD93 CHST10 GAMT PIEZO2 ACTA2 LDB2 ADAMTS18 MCC NRXN3 INSYN2B DKK2 MLLT11 PYGO1 SLIT2 XPNPEP2 FAM135B SMIM21 KLF7 NRIP3 ITPKB BACE1 ANGPT1 CLEC17A CAVIN1 GATD3 KCNQ5 COL6A5 STUM FOXP2 TAAR5 THBS1 LRFN5 RIC3 FCRLA NEGR1 TRIM75 GALNT16 GAD1 CPED1 OSBP TFPI2 UBE2QL1 TMEM130 SENP8 CDO1 KCNK2 ADCYAP1 KNSTRN GPM6A PAPPA CMTR1 BGN PLEKHA4 CNTN3 PLXNC1 GPNMB UPK2 DEPDC1 ADAM12 CRLF1 IGFBP6 TRPC6 PCSK2 BNC1 ARHGEF9 NECAB1 PNMA8B SYP CALCRL PBX3 MRC2 MSC SRSF12 SLC36A1 LRRC3B PARVG USP51 STAC2 CHGA FBN1 NPY FBLN1 BSPRY AP5Z1 FAM180A EFEMP2 ADH1C FBXO44 SLC7A14 GLIPR2 C16orf89 TDRD6 HS3ST3A1 EFHC1 IGF2R CAVIN2 STXBP6 ATP5F1B KLHL6 SLC22A17 GSDME CRMP1 SYNC TTI1 CD79B RNF216 GRIK3 NPR2 USP27X ZNF578 ANG FILIP1L MAP6 CAND2 KCNMA1 RUNX1T1 TMIGD1 PWWP3B MAN1C1 EXOC2 SRPX PLIN4 SORCS2 CLEC11A PLPP7 NTM TRAF1 COL12A1 VSTM4 PIRT MS4A12 EBF4 LIX1L ST8SIA1 CCL2 PTGER3 CTSZ CDH19 ACYP2 NREP CNTNAP1 TMEM35A ULK4 PAPPA2 CADM2 ELMO2 LUZP2 TBX1 VCAM1 CLIP4 CD84 KIAA1549L NSG2 ITGBL1 MMP16 PPFIA2 CCN4 ECSCR PPM1F ZG16B SLC13A5 CDH11 ENTPD1 ZNF660 MYOM1 HJURP SLCO2A1 OR10C1 BSN DDX5 ABCA6 GDF6 GALNT15 PCP4L1 ZFPM2 UST ITIH5 RNF212 PIK3R5 ACSM5 REEP2 CRTAC1 KCNK1 IL5RA FMO4 MGP ZNF385B ISL2 SV2A IGSF11 ARHGAP31 DHH ITGA5 TMEM273 CMTM5 ZNF626 ARL6IP1 FLI1 DIRAS2 CCDC184 PTPN1 NAV3 TLL1 SPIN2A ADAM23 TPST1 ELAVL3 TCHH PCDH10 FBXL2 VSTM2A DPYSL4 RNF208 RNF150 TBC1D9 ADCY7 MYLK TSPYL5 MLC1 SHISAL2A GNAO1 COL10A1 MAGEH1 EMP1 KLF17 CPOX MFAP4 GRIA4 PKNOX1 GDPD2 LRRK2 PSME1 HSPB2 BMERB1 GUCY1B1 CHSY3 EGR3 C22orf23 CCNB2 OLFM3 NRXN1 SLC12A4 RAMP2 ZNF804A ESR1 CCN2 GRIK1 PDP1 LIMS2 ABCB5 PAX9 UBE2K TNN BBOF1 RAMAC MUSTN1 HLX SYNGR1 SPART MESD CNN1 ABCA9 EMP3 SCARF2 RIMKLB MRGPRX3 CLEC1A SPEG ADGRG3 PTCHD1 TMEM169 PCDHGB4 EPHA5 FBLN2 HAUS4 DLG4 PRCD AACS MOBP PRAMEF4 PCYT1B SSTR2 CXCL12 RAMP3 PTTG1 HIGD2A RAB3IL1 CCL19 LRP1 HTR7 GFRA2 SPON2 MEIS3 IGFBP7 DENND5B TLCD3A SLC18A2 TAL1 LRRTM4 LIFR LARP1B CTIF LGALS2 RAB25 HGF ARSA UNC80 HDAC9 FLNC MYOC SPINK13 ELOA2 LDOC1 CLMP RAB34 GABRE TMEM33 PNCK TAGLN SRPX2 PCDHB5 TMEM163 TMEM255B TNS1 SIN3B KIF20A OMD ZNF512B SYPL2 CLDN11 TPH1 CNRIP1 SH3BP5 PRAM1 CHRNA3 TDRD10 PDE10A RELN ECRG4 TCF4 LCN10 LTF SLIT1 SMARCD3 LYVE1 CYGB C1QL2 CD19 AQP1 MYOM3 HACD4 PPT2 PLXNA4 ZNF721 CTNND2 CCL23 TSPAN18 RORB FBXL22 SLCO2B1 ARL10 TUSC3 RESP18 GNA13 VIPR2 SCRG1 ALPK2 TTC28 CLIP3 PRKD1 ZNF25 SVIL ID4 CLIC4 ST3GAL3 HES5 XKR4 MDGA1 ZNF483 CHRM2 NCS1 CXCR5 TMEM108 AMT C4orf51 CD180 DACT3 MAEA SPARCL1 AGTR1 EVC2 GNG2 MAMDC2 SST CD37 RHOJ PI15 PLSCR3 PNMA8A SIGLEC6 ZNF385D CBX7 ADD2 INSYN1 MAP1B RAI14 NEFH CHGB UBE2E2 SCIMP GTSE1 ITIH1 RNF180 HEPACAM KIF22 SEZ6 GOLGA8G NUDT10 FBLN5 AGTR2 LAPTM4B SVOPL MXRA7 KRT23 BRINP3 FNBP1 DHRS11 CSDC2 CYSLTR1 CMTM3 LGI4 KCNK4 DPYS PTH1R CHRDL1 PXDN L1CAM SDC2 MN1 LYNX1 TMEM232 LOC728392 FBXO2 KLHL38 ZNF418 FAM124B CCL18 MAP1A OLIG1 ARK2C TUBA1A CT45A6 PDZD9 CERCAM COMP KIF5C STIM2 P4HB ZNF568 CEBPE RSPO3 TMEM47 PRG4 DDIT4L TMEM217 GRIA1 CCM2L ELN NPB ARHGAP20 RTL3 MMP19 TWIST2 EDIL3 LDB3 RFTN1 MRAS FBXO30 JPH2 CLCN5 GNG11 DSEL WNT9B PLAC9 LIN54 DPYSL3 VTN LONRF2 PLA2G7 IER3IP1 LTBP1 FBXO32 MYO16 FZD7 CPXM2 MAOB CIMIP4 CIB1 H2AX ARSI CLEC4D EBF1 PKP1 GP5 C12orf57 GFAP AKAP12 LNX1 EVI2B IQSEC3 EFS RGS2 FBXO10 EVC KLHL7 KLHL4 ADPRHL1 CHAD PAK3 PTPN5 EDF1 ABRA ITGAM NNAT MAP3K3 THADA JAM2 SMIM10 COL9A2 TAS2R16 TRPT1 DLG2 RASGRP4 SEMA6C PCDHGC3 HS6ST3 RORA ADIPOQ OSMR KIF11 FXYD7 PDLIM3 SLBP SLC5A7 CSF3R GLRB COL3A1 CR1 PTN GLIPR1 DNAJC5 GGN GSTT4 H2AC25 FIBIN NIBAN1 PKD2 ACKR2 C11orf96 LAYN FABP3 PRICKLE1 COL6A2 FAM229B C3 STAT5B DCK NOX4 ZNF451 ACTA1 LCE6A TULP1 LTC4S NOVA1 FHL5 DNAAF9 BACH2 GPSM1 OLR1 SERPINF1 KEL RNF112 ARHGEF33 COL19A1 RBP5 MPPED2 DUSP3 HSPB7 FGD5 PLA2G4C PCDHGB7 GPR17 RALYL RNF222 MS4A1 OR2K2 MAB21L1 GASK1A BTLA MS4A2 FMNL3 THBD TMEM74 PRICKLE2 GPR162 HSD17B6 CACNA2D1 NKX3-2 WNK3 MYOZ3 CNKSR2 SEMA7A LIN7C C8orf34 CNPY4 DCX SUGCT CPT1C ADAMTSL1 CCDC3 ZNF677 TNXB HAND2 MSRB3 TMEM200A FCRL2 NIM1K ANKRD13B VAT1 DNAJB5 KDELR1 TMTC1 CSRP1 FKBP2 STARD8 PCDHB3 ANKRD65 RPH3A HSPB3 SORCS3 DIPK2B GREB1L FGF5 NLRP3 EMCN THNSL1 ZNF536 CYP8B1 USP44 SLC27A6 SLC2A4 RHEX VXN ARHGEF17 ELAVL2 AKT2 KCNE4 GDF7 CES1 RDX CNR1 LRRC7 VEGFD KHDRBS2 NSD2 FAM107A MYADM PRRX1 PRPF18 MPV17 GABRB3 METTL24 C8orf48 C1S SEZ6L IL6R PTX3 ZNF365 STEAP4 ZNF423 SOHLH2 OR51I2 DIRAS1 HPGDS ATG9B SERF2 EDNRA C1QTNF3 CFHR1 GAS1 CCL13 DTX3 PRDM6 CPZ IDS HSPB6 FPR1 PADI6 SLC45A1 CACNA1H CRABP1 RASL12 SLITRK4 EPB41L3 FIP1L1 KCNAB1 PABPC5 MEF2D COX7A1 SLITRK3 FAT4 PIM2 CYBRD1 FAM20A AKNAD1 OLFM2 EPHA6 TMEM170B DAB2 RSPO1 MEOX2 SNAP25 ASAH2 RAB23 FXYD1 AP1M1 SNCAIP LTBP2 CLDN5 COL11A1 BEX4 CALB2 ABCA8 FLRT2 CPE EPHA7 FBXO27 PHLDB2 TRIM39 SLC37A2 PLCXD3 ZCCHC24 MINPP1 TGFB3 VEGFC BEND6 LOX FAM110B FHL1 ELOVL7 SLC38A9 COLEC12 OR11H6 JAM3 PBX2 MITF SPECC1L GSKIP GLIS3 CLEC4G KCNT2 SORBS1 NEFM SYNJ2BP SCN9A TRPS1 AGR2 S1PR1 GRIA2 SORCS1 GRIN2A SCN4B MCTP1 SCHIP1 PCP4 FAP COX4I2 TMEM165 COL25A1 HAS1 PPIB DGKI PLCG1 PALM FRRS1L RGMA ELK3 CHST8 SPIB ANTXR1 FTMT PLA2G4D TFG CLDN8 TAMALIN DPYSL5 OR52B2 NSMAF TCEA2 FMO1 THBS3 SDK1 PLCL1 BMP3 GABRG2 AHNAK2 GPR68 ADRB2 CR2 CLCN7 TMEM150A ADCY2 FSTL3 DPP6 GLI2 HSD3B2 BEST1 C4BPB FGD4 CASQ2 AFF3 NXPH3 PCDH19 LYPD6 TTPAL LRRC55 ASPN PHOX2B TMEM132E KLRG1 SAMD3 NMI RBMS3 CERS4 NIBAN3 DLGAP5 TCF21 ABI3BP EFEMP1 TUBB4B KCNMB1 CLEC4F C1QTNF7 NES MISO1 BPY2 GUCA2B SNURF CCR7 NIPAL4 MYH11 IGF1 POU5F1B TFE3 DIXDC1 SFRP2 AQP8 CALCR LMO3 LBH COL5A2 PAPLN NRK RASSF8 PLN ATP1B1 ZDHHC15 PCDH9 KIF1A SCGN PMP22 CNTFR CDH2 SLC38A12 KCNH4 PLPP1 ANKRD6 KCNG4 FXYD6 EYA4 SLC6A9 CLEC4E ADAMTS8 GKN2 GUCY2F PRKN SHISA4 DOLPP1 WTIP DLC1 OLFM1 LRRC70 MXD3 ARMC9 KRTAP10-12 STXBP5L LMCD1 MSN FMN2 BHMT2 CCNA1 RGS9 SEMA3E GNAL VCAN KCNA1 PDE1B MYOT IRF2 CFAP58 CEP112 PEG3 COL6A6 FEZ1 ABCB8 PNLIP ZNF569 FLG ECM2 MPO CPNE8 GGT5 CHST9 PLK3 GPRASP1 CDH10 TMEM129 LHX6 TUBB6 COL5A1 HABP4 SGCA ASB10 OR4C6 RBP2 MAGEC3 BHLHE41 MAP3K7CL FIGN CNTNAP3 TMEM41B FBXW12 CCDC69 DCN RAB3C NPEPL1 TNFRSF13B ASPA IRAG1 ORAI2 MGAT4C TM6SF2 SFRP4 LPAR4 BAALC MADCAM1 SLC16A2 SLC38A6 KRT222 ZNF549 ADCY5 MORN5 ITGA9 LEP CCER1 TUB INA RAB9B MS4A7 CD99L2 KCNA5 EMILIN1 OGN CPQ MASP1 RIMS4 MEOX1 NR4A3 CPLX2 VWC2L ZCCHC12 AXL CCL11 MAP1LC3C AMPD1 PMP2 JPH3 ARHGAP23 ACSS3 OR4D11 MPDZ FCRL5 GFPT2 SYNM KCNB1 GFRA3 TLR10 THBS4 MAPT APOBEC2 CFL2 UNC5B HBM C16orf46 ACKR5 ZNF727 DOK3 GPR88 CPEB1 TJAP1 TPPP ABCF2 SCUBE2 SCN11A ZNF518A ETNK1 GPM6B RBFOX3 CLEC3B CDK5R2 CRACR2B KDF1 STATH LGI1 PALMD KRTAP4-5 OR5M10 PHACTR2 PYY GAPT ST6GAL2 OLFML2B EMC9 CALHM5 CA4 S100P FER KLHL34 FST DCSTAMP CD52 SLC30A8 CD36 FHL3 MFAP1 NLGN2 SRF RUNX3 EXTL1 CYP27C1 PILRA CEP164 HAND1 OR7G2 KCNJ15 PACS1 SLC17A6 HES1 STARD10 LIX1 ITGB3 CA10 CTSG ADGRD1 TMEM59L DENND5A PKNOX2 BMF EPDR1 LCN6 ARFGAP1 EGR2 PDGFRB AR CFH ATP2B4 LBX1 C1R SPOCK1 SYNGAP1 GEM COL15A1 NXN ZNF208 CTF1 CRISPLD1 DMRTA1 HRH2 CD1C WFDC1 AP1S2 CHRD PDE6G NGRN FZD1 ADAMTS2 ERLIN1 MNDA CRISPLD2 SAMD11 PYGM CES2 LRPAP1 PALM2AKAP2 GPC6 SH3PXD2B VIP FCHSD1 CARTPT TMEM229B MAGI2 HERC5 ABHD10 RAB6B LMOD1 MAP2 TPO GJA1 PPP1R12B CPAMD8 ITGA7 P2RX5 CHRDL2 CACNG4 DCHS1 PCOLCE2 PDK4 AQP9 GUCY1A1 RARRES2 PTPRS COX6A1 TPM2 PREX2 DYNLT5 PRND SHCBP1 UGT2A1 AARD PDIA3 PENK KAZN SMIM20 STON1 HSPB8 MRGPRF SYNE1 ANGPTL2 LY9 APBB1 CD248 OR1K1 CORO6 MMP23B DDR2 HSPA12A SHISAL1 ARPP21 VMAC PRIMA1 LRRC4C BMPER RNF175 FCRL3 PRKCB FGF2 CCDC85A GCNT2 LY6G5B NEXMIF FCER1A SPESP1 TCEAL5 COX5B ST8SIA3 NEFL DPEP3 GLI1 PSG9 HLA-DOB NOM1 CRYAB APCDD1L TWIST1 CYS1 CD1D TRO PLPP4 KANK2 MMRN2 FOSB MMP2 LRRC32 TSHZ3 SACK1B CREB5 FAM120C SLITRK2 DZIP1 KLF8 RIPOR1 CMA1 ATP6V1G2 MCTP2 KIF5A SGCE GBGT1 SLC30A10 ZNF469 CD22 ZNF354C FGR TTC7B MRC1 C14orf132 SPANXA2 C3AR1 ROR1 SSC5D CABCOCO1 THEMIS2 LRCH2 ITGAX CAPN6 SYCN NR3C1 GYPC ADGRL2 CNNM1 TIMP3 COL8A1 KERA LGALS12 BCHE ANO5 TAFA5 RYR1 CA11 USP35 ITSN1 SCARA3 PLA2G5 NEXN H2AC17 RTL8B IGFL1 GPR52 SSTR1 ANGPTL6 KIAA1755 ECI1 TBR1 TFPI MARCHF2 MARCKS CNR2 TPSAB1 MAGEL2 UNC79 ZNF135 CCL14 DTNA SHE TENM1 TMEM240 CCDC71L ATP1B2 PDE1A FAXC TLE2 ZNF883 STAP1 SPOCK3 GLI3 RTN4 HSP90B1 HMGB2 CA1 CILP CSF2RB DES DMGDH KCND1 HMGCLL1 ZNF625 MFAP5 HLF HMCN1 SLC26A3 TEK PDXDC1 TMEM235 TLR9 ALDH1A2 CNTN4 NDN RARB ITIH3 PTPRZ1 DNM3 TRPV3 PTGIR GPR132 DCLK1 ZNF676 RYR2 SCARA5 DMD OSBPL1A ART4 ABCB4 CAPN11 ZNF439 STOX2 NPY5R SHC1 ZNF287 SDHD NKAPL FADS6 S1PR3 KCTD7 RAB26 APOB CLDN17 AEBP1 PTHLH ATP6V1G3 LUM DOK5 CPA3 LCNL1 SLC35B4 FN1 VWCE ADAMTSL4 LRRN4CL RGN PKD1L2 GASK1B QKI CD300LB PLTP KCNJ16 ATCAY ARL1 NKAIN4 CRABP2 ETS1 CD163 TNFAIP6 ADHFE1 SCN3B SMARCA1 CLEC4M TOP1MT SCGB1C1 KLF2 ARG1 POSTN FCRL4 GREM1 FADS3 BMP8A SLC20A2 B3GAT2 OR11H1 WDR17 HAPLN4 GKN1 ARHGAP36 ADAMTS20 FDCSP PLEKHH2 SERPINE1 AKT3 ZNF528 CD33 SLC22A3 RBMS1 NGFR IGFL4 NAP1L2 CYLC2 STT3A SLC35F4 THY1 PNMA6A TRPC4 SGCD F13B PHOX2A HTR3D NKX2-3 OR5A1 SSPN BIRC5 OR51E2 ACTR1B CACNA1B FAM133A PDE2A MAGEB18 SLC8A3 DPEP2 LAMA4 OR5J2 RUNDC3B SUSD5 UQCRC1 CYP7B1 GDF5 PURG SFRP1 TFF3 CALY ACKR1 FKBP7 SERPING1 PDLIM7 FSTL1 ACTG2 NHSL2 OCIAD1 ZNF671 PDE7B TIE1 SLC35G2 ATP2B2 KATNAL1 KIF7 KRT37 CACNA1I LATS2 NRSN1 DLX5 KRTAP2-1 POPDC2 MYL9 AMPH ACKR3 NECAP1 LGI2 GJA5 PRC1 SLITRK5 FCER2 SEMA3G RUNX2 TESPA1 DEF8 HIC1 HSPA12B HS3ST2 COL6A1 ISLR CLU CDK15 ADAMTSL3 PLXDC2 SV2B LMAN2 MOCS1 MAPKBP1 CKMT2 OCIAD2 ENPP6 BTK ELOVL4 KCTD20 SMIM10L2B CMYA5 LEFTY2 DNER PLEKHO1 CHI3L2 SMO CCDC8 ACBD5 HPCAL4 CALD1 SCN2B MICAL2 PRR16 MTCL3 PRSS35 CASQ1 POPDC1 KCNG1 CLEC2L NUSAP1 EVL COL6A3 MYO5A BNC2 SLC12A3 PLEKHG2 PHYHIP CNTN1 GIMAP8 EHD2 COL1A2 NLGN1 ADGRA2 SCG3 GRM6 COX7A2 PCDHB4 FPR3 PRKAA2 OTOP2 FOXD3 AOC3 TMEM43 MILR1 IGFBP5 DST SELENOP PDZRN4 MMP14 ARHGEF25 CCNA2 BMP6 ASB2 TRPC1 NRG2 FILIP1 ALK PTPRT GSTM5 P2RY14 PGBD5 IL1R1 TMEM119 PSD NCOA3 FBXO17 DOK6 POU2F2 HYCC1 CD79A MAGEE2 OLFML1 ACP5 ALOX5AP RXRG RBPMS2 NCAPG SERPINB11 CYYR1 NTRK3 CTSF TIGD2 GAK TMEM196 NALF1 ADGRE2 PRNP PARP15 GLIS2 LSAMP PCDHGB6 LY86 CMKLR2 CYP4X1 SCN7A MEIS1 ITPR1 BRF2 SLC24A3 ABCC9 AKAP6 ST3GAL1 ZEB1 FBXL7 PLPPR4 FAM13C SPINT1 IGF2 FERMT2 COL18A1 CD300LG TF SOX10 CTNNA3 CPM BEND4 SYT4 KLHDC8B PKIA FNDC4 CDKN2B TGFBR2 AMOTL1 SHISA9 OR8D2 SYN2 TECTA OSTM1 TSNAXIP1 PHYHD1 FAM216B ATP1A2 PAX5 NPR3 FGF7 TADA2B PABPC4L UNC5C GREM2 HEYL MEF2C ACTB PTGIS OR10V1 SVEP1 DYNC1I1 PCBP3 GLT8D2 SHANK1 UCHL1 SYNPO CACNA2D3 CDK14 NPY2R TNS3 MRFAP1L1 CDC42BPG TXLNB EPYC A2M OR6C75 NID1 CCDC136 WSCD1 COL8A2 ULBP3 ATP2B3 CLVS2 WNT7A ADGRB3 VIM TGFBR3 STOM GNB4 ADAMTS12 DUSP5 FCMR GSTM3 MYO9B ANGPTL7 TACC3 MXRA8 TRIM9 PM20D1 GAP43 WIPF1 IGFN1 RAB31 PPP1R3C NDRG4 GATA1 FCN1 THSD7A APBA2 DKK3 CAV1 TSPYL4 SLC23A2 AREG LOXL3 CTRB1 ELOVL5 PGM5 RTN1 HHIPL1 CELF4 PDGFB DIO2 ZHX3 MEDAG PTGFR MMRN1 SEPTIN7 PPIL3 DPT SLC9C2 ASTN1 ADRA1D SLC7A10 ZNF257 TIMP2 EREG RGS4 ISM1 KIF3C IL33R MYO3A RTN4RL1 FGF1 COL1A1 SYNDIG1L PSRC1 CADM3 ANKRD35 KLHL5 CLC ACTRT1 MAB21L2 ANGPTL1 DOCK11 SLC6A15 ZNF229 CCIN KIAA1614 CD72 CLCN6 PRELP SLC49A3 MYCT1 SNAP91 HRNR AFF2 ZYX TCEAL6 TGFB1I1 PLP1 SYNDIG1 LRRN2 GALNT17 RAB11FIP2 LAMP5 CYRIA ATXN1 CDCA2 CHODL PODN ADCY4 RECK PEA15 MYOCD SPINK14 PPP1R12C CDKN2C ZFHX4 PCDHGA12 CRTAP PIANP FNDC9 TMEM200B SPATC1 TNFSF4 CNGB1 IGSF1 KCNK3 SLA TACR1 KCNJ1 HHIP SULF1 RND2 ZNF347 EFHD1 HAP1 SYT17 HEPN1 TBC1D25 GCSAML CNTN2 NRBP2 RASGRP2 COL14A1 ADAMTS10 HTR2A HECW1 CFP SPARC ELANE ZEB2 DAAM2 SLC1A3 TCL1A RCAN2 SRGN KCNE1 MGAT5B CCDC80 FLNA ADAMTS3 MUSK SNX29 CES5A OR2A2 NTNG2 FCRL1 TM4SF19 SLC22A4 CCR3 TNR RHOQ PTPRM RAI2 MED12L AKR1B10 SYNPR NTRK1 TANGO6 KRT83 RASGEF1C STAC CNGA3 PCOLCE NEK2 SHISA3 IFNA17 TAC1 DENND1C REM1 NDST1 NRIP2 TMED2 CD1E RERGL JAZF1 JPH4 HEG1 PTGDS ADAMTS1 MAP3K12 RAP1GAP MED18 OXTR SYNE3 GAGE10 ZNF415 NACAD VAC14 SLC8A1 MPP2 APOBEC3A TSPAN11 CSGALNACT2 BEX1 COX8A LRRC15 KIF18A F2RL3 TCEAL3 MPZ SLC18A3 RYR3 ST6GALNAC5 ZBTB16 CCN5 GNAZ BHLHE23 MAPK10 TUBB3 ADH1B FAM43B VGLL3 CHIC2 METTL14 PDHX NDC80 ZNF471 DLGAP3 A4GALT PTPN21 NALF2 INMT NTNG1 RIMS1 OR4K17 NABP1 SMR3A LIMS3 ADRB3 FEV POM121L2 EML1 TENM4 PGR SYT11 TRPM6 LHFPL6 SPHKAP RALGAPB NUDCD3 H2AC20 C5AR1 SLIT3 DGKQ TCEAL2 FABP4 FNDC1 TEC KCNN3 DNAJC13 NAB2 STK32B TMEM100 CD83 ATP8B2 SEC22B TSPAN2 CTNNA2 ZNF154 DNM1 C1orf216 PNPLA6 OR51M1 VPREB3 SELP NRP2 RCAN1 GPBAR1 SYT3 KCND2 SDS CPXM1 EPHA3 GRIK5 MFRP TMEM86A GDF10 ZNF333 SKA2 PRPH SYNGR4 NLRC4 CLDN15 TCEAL7 CCL21 CSMD2 ADCYAP1R1 PXDC1 PCDHGA9 PREX1 NUDT11 MICU3 RGL1 TRIM6-TRIM34 APOD HOPX NPTX1 CTBP1 BOC BLK FGF10 ADAM19 NPY1R P4HA3 SLC11A1 C6 RBFOX2 MAP9 CISD2 TBC1D16 GFRA1 ARHGAP15 FRMD6 SCN5A VAMP4 AAK1 ITGA11 STX2 PECAM1 SEMA3D KIRREL1 COPG1 NCAM2 DPP10 KIF2C LHFPL4 DUSP21 RHOB CTNS ENOX1 UCP1 HPCAL1 NGB UGT8 ZFPM1 NUF2 NAP1L3 WSCD2 BICC1 PRPH2 F2R AK5 CMTR2 HTR2B TNFRSF1B P2RX1 NPAS4 ZNF454 LZTS1 STMN2 SULT4A1 GALNT3 RSPO2 ADPRH GNG4 LHX8 MAGED4B DNASE1L2 KANK3 INPP4A LOXL4 RGS13 PABPC1L2B BDKRB1 ANK2 GFUS SYNPO2 SLC51A LIMK1 SYDE1 BASP1 SPOCD1 MOXD1 BTBD19 HTRA3 CLEC5A SLCO4C1 MXRA5 CERS1 COPRS ZNF667 LAMA2 NNMT SMIM43 SCNN1B DUSP26 ACTN2 ATP10A GPR183 NLGN4X KRT24 PHKG1 RASSF2 PPP2R2B CCBE1 ENTPD3 KCTD10 ZNF521 TGIF2LY ZNF335 PCDH7 NGF TAFA4 ANKRD34A GALNT7 CIAO2A STMN4 DUSP22 SLC16A12 LCN2 NKAIN3 CAP2 CCN1 SALL2 PLA2G2D COPZ2 TMEFF2 NPR1 SFXN3 TNC RAB19 PRRT2 ANOS1 TMEM255A COX5A EMILIN3 GPR176 PI16 ITGB1BP2 CDH23 ADAM33 ISLR2 TVP23A SELL NALCN ADH1A PPP1R14A CPVL OR2M2 OR52D1 ANKS1B MAGED4 PDLIM4 IGF2BP1 PASD1 TROAP STK4 ATP11C NOTCH3 SLC9A9 WBP1L NCF2 PDLIM2 ZBED11 TSC22D3 PLXDC1 GAS7 C7 FAM174B PDPN SDHA ABL2 KCNS2 MAFB PDZD4 HEMGN EFCAB8 ALDH1L2 RERG INHBA CCDC106 RBM47 GNA12 LRRC17 CHL1 FHOD3 DACH2 SGIP1 THBS2 ACTR5 TACR3 ACP4 RTL5 ADAMTS16 SPON1 RARA SCG2 AOX1 TPSB2 PSKH2 ASB5 CTSK PTPRN ERG ABHD3 ASAP1 HOOK3 PSPC1 CSKMT SLC66A3
Column: oncotarget-08-30265-s002.xlsx-Sheet1-The_Genes_of_colon_cancer_correlated_with_PTEC

Genes (2181): ACTG2 FGF14 NAALAD2 ABCC3 MAGEL2 ISM1 DUSP1 SERP2 NRK ATRNL1 FHL1 HOXA3 BTBD19 GSC RANBP3L EXO1 COL6A1 RNASE7 ACTL8 LAMA2 ALDH1A2 KNL1 GFRA1 FOXD1 MFSD2B IRS1 FIBIN PAMR1 TAC1 CBLN4 KRT5 DST SAMD11 VCAN TTK ATF3 MAN1C1 CDKN1C C6 HENMT1 PRICKLE2 PTCHD4 UBE2C DBX2 GRP SLC26A7 MATN2 PEG3 KCNH3 LUM LCN6 NAALADL2 PLCB1 FAP KRT9 PI15 CPA1 MAK GNB3 CACNG4 PCYT1B ACSBG2 SALL2 TNC CLEC11A TFPI FAT2 ADAMTS17 SFRP1 CPXM2 DIAPH3 SLC1A7 BANK1 NCAPG PRRG3 IQCN DKK4 RNF183 NLRP5 DCLK1 RAET1E CDO1 SHISA2 INSYN2A TRDN NPY2R AVPR1A ASTN1 WFIKKN2 LURAP1 UBE2T NPFFR2 RPH3AL KCNE1 NXF3 FBLN7 SOCS2 CNTNAP3 SYTL4 KANK3 CCDC150 ADAMTS5 CILP2 OR2A4 LOXL4 INPP4B SORCS3 HPX SLC16A7 DUSP26 HAS3 G0S2 HCAR2 SPARC CYP4F22 NKAIN4 SYN2 CAPN11 MYOCD SLC47A2 PTPRB VGLL3 CILP GYG2 EDAR IFNE MLXIPL LRFN4 LRRTM2 DYNC1I1 PTCH2 CLCA4 KIF17 ANO2 PKD1L1 NXNL2 SFRP5 FAM131B ADAMTS6 NTNG2 RFPL1 TMEM236 SBSPON FAM133A TENM4 CFAP46 SERPINA11 OGN TMEM132D SCG5 P3H2 FAM180A TRIM50 DMRTC1B SGCA NOVA1 KIF14 GALNT16 KCNK4 SHC2 TMEM132E PDZD4 CFTR PKNOX2 CFP CENPF HOXA7 NWD2 CHTF18 SYNM TWIST2 TAGLN DMD PCSK5 INHBA LCN10 FABP4 STEAP1 F2R GPLD1 LYVE1 ARL10 HOXD11 ARHGEF4 KLHL14 LRRC4B PKIA SMIM43 GLIS3 GINS4 CCDC169 EPB41L4A ADGRL2 TDRD9 SYNPO2L CHRDL1 HOXB6 IL17D ZFP36 STC2 SLITRK3 TRMT9B RAD51 BRICD5 GIPC2 C12orf56 KIF4B PLCXD3 HAS2 SSC5D FOXC1 ZNF423 MMP3 FAM13C ERO1B ANKRD53 DCDC2 RUNDC3B SIGLEC6 PNLIPRP2 CLCA2 CHST3 FAM162B MALL CLIC6 ZBTB18 SELE PDLIM3 SPRED3 PKHD1 EDA2R MAPK15 DIO3 LEFTY2 TMEM273 QRFPR CC2D2B KCNA6 TONSL ACTA2 SEC14L2 VIT GPC4 RCAN1 TAFA5 TMEM108 LOXL1 ANGPTL4 MAOA DPYSL4 FAM110D ADGRB1 ABLIM3 DRC3 CRYBG3 ADAM12 SERTM1 VEGFD TERT TNFRSF10D MSRB3 ITGA6 GCSAML MS4A8 KLHL4 NLGN1 SOSTDC1 C14orf180 SLC6A12 PRR16 FOXI2 RXRG CEACAM19 CYBRD1 KRT6A CENPI EFCAB6 GCOM1 PLK1 MYOM2 HOXA10 APOC4 TTYH1 TP53AIP1 NKX2-8 KIF15 EDN3 GTSE1 NTS GDF6 KIAA1210 HOXA2 MYH2 NCAM2 TNNI3K SELENOP COL14A1 CATSPERT VWA5A ERBB4 SOX5 NOTUM ESCO2 NECTIN3 NDNF DGKI FGF10 BUB1 BRSK1 ECM2 PRDM16 FMO2 KLHL13 PRTG CCDC80 IGSF10 GULP1 NEFH GRIA1 LGALS12 MEOX2 FOXL2 BMP5 PNMT H4C9 PTPRG GPR82 DNAH5 ALX4 RFPL4B PTX3 FAM111B DTX1 CYP4F12 GREM1 CAPZA3 SERPINA5 TFDP3 MCTP1 PPARGC1A NOSTRIN HGD MYOC PLEKHB1 BHMT CLXN SPRY1 GPR62 KRT81 EDN1 KCNK17 SKOR1 MAST1 HTR2A CCNA2 ANPEP TBC1D3C ISLR2 JUN SV2B ISM2 KIF26B SOD3 SP5 C4BPA DUSP6 KLK7 KIRREL1 ADORA2A SYT14 SMR3B INHBB ADRB1 LDB3 DSG3 HCAR3 MMP16 PODN LRRC2 ODAD2 RFPL3 PPP2R2B FBXW10 PDGFRA FSTL3 EMILIN3 BDNF APOC1 RRAD LRFN5 RGS5 KCTD16 SLC6A2 SESN3 SMIM24 SCUBE2 THBS4 KCNIP1 DIPK1C ITGB6 SCG2 LRRN4CL NTN4 MAP6 EFNB3 SUPT20HL2 MYL7 SOX10 ADCY5 AJAP1 ASXL3 PLXNA4 P4HA3 KRT32 CCDC184 NHLH2 HSPB7 SLC14A1 RCVRN ARX MXRA8 PCDH19 UNC5C GNAL LRIG3 NRXN1 GNA14 HPSE HAO2 SHISAL1 ARHGAP20 HOXA9 SSTR2 TCEAL2 RSPO3 WDR86 CDK1 ECRG4 CCN6 CEBPD ACTA1 SPON1 RNF150 ASPHD1 CCDC166 RAPGEF4 ASPN SPAG6 GDF1 FBLN1 ADH1C SMAD9 NOG POU2AF3 EYA2 GRM7 SEMA3D CHPT1 TAMALIN GPR20 LRP4 CCDC158 MAGEE2 RAD51AP1 FOXM1 SLC35F3 KRT75 CES1 ZNF676 ERVFRD-1 TMEM150C PLAAT1 PHLDB2 ADRA1B MYH7 BMP6 ADAMTS14 TMTC1 NCMAP FOXP2 C1QTNF9 IGFBP6 PTPRN PCDHGA5 MAB21L2 BCHE ANXA8L1 MAB21L1 PI16 IL13RA2 MND1 PYGO1 HSPA2 IGF1 MAP3K1 FAM161B ITGA9 RERGL PCDHGB7 POU2AF2 MLIP MTFR2 ADAM33 TPPP3 TREH SIGLEC9 MPP4 CDHR1 KLK8 MEOX1 GTSF1 ARHGEF38 RAB31 YPEL4 FAM169A HEPN1 TTBK2 BMP3 UBE2S CPED1 IQSEC3 SLC27A6 DAPL1 ATG9B NOX4 ABHD2 PNMA6A FOS ID1 PHYHIP LRRC17 CARMIL3 CENPW CHGA ADAMTS16 FGFBP1 SLC24A2 SLC4A4 TIMP4 MELK CDC45 MAOB CDK18 FHL5 AFF2 CIDEA ANTXR1 ZBBX HSD17B2 PLAG1 FBN1 SAG NHSL2 RASGRP2 WIF1 DSEL FOXF1 PPP1R3C KLK11 ABCA6 FOSB SNCAIP ADTRP ITGA7 F10 COL1A1 CRYM CTTNBP2 AKR1C1 ASPA MME MYOZ1 TENM2 KLHL33 SHISA6 SPMIP8 ITGA8 MIA EMILIN1 CYP11A1 PRDM6 ARSJ PHYHIPL CYP19A1 TMEM59L TMEM88 CSRNP3 FOXE1 DACT3 FLG RBP7 ZNF853 WDR62 COL25A1 GRIK5 SLC28A3 DNASE1L2 GAL3ST1 FLNC SLC12A2 HOXD10 GPRASP1 DIO2 NAT8 FAM124B CASQ2 TCEAL5 STEAP4 NKAIN3 FAM107A NPTX2 TMEM255A KCNJ15 HOXA5 TNR SCUBE1 ARHGAP11A RECK RADIL ITIH3 ITGA10 SEMA3A SH3BGRL FBLL1 BCAM SORCS1 LRP2 KLF1 ANK2 GLP1R BMERB1 NHLH1 MAGEA4 ANKRD35 IL6ST KCNT2 SERPINA12 KIT RGS7BP LANCL3 APCDD1L SYNPO2 TROAP CD36 CCNB2 FRMPD4 EPHA5 GLI2 MRAP2 GFRA2 EDDM3B TIMP3 SIGLEC15 ADH1B TK1 SPMIP6 RAPGEF3 HTRA1 NDP LEP KLK6 SNX29 NXPH3 CEACAM6 HAS1 CLDN5 SCN2B FAXDC2 CD72 PFKFB3 SLC7A4 HSPB2 FBXO43 SLC5A12 HPGD KRT6C PGR KCNJ16 INMT NFE2 SH2B2 COL3A1 HOXA4 H2BC9 RUMY1 ACKR1 SLC13A2 P2RY12 VIPR2 ZCCHC12 ZDBF2 NLRP4 FOXC2 PIP BEAN1 SYT15 TGFB2 DUSP5 PTPRT GATA1 LINGO1 HCAR1 DNMBP PIMREG OSBPL6 SYCE1 RHOU RGS4 SLC26A3 RMI2 TMEM52 ORC6 DMRT2 PDE8B EGFL7 PCDHGA2 MBNL3 ATP1B2 CNN1 MN1 CD300LG DHCR7 PCLAF SHROOM1 FCGR1A MAMDC2 BHMT2 TMEM26 PSD BUB1B CCL16 GLYAT PDE3A HSD17B13 CLDN11 STK32B MMP2 HGF ENTPD3 CYTL1 LIPE RNF112 BAALC CDCA5 DGKB GALNT15 COX6B2 CDCA8 FREM1 ARL4D VSNL1 SEMA6B GGN IGF2 THSD7B EREG IQUB NEDD9 GAP43 OVCH2 STAC2 SAA4 NECAB2 GOLGA7B DOC2B MSX2 PPP1R14A CALHM5 TCN1 RASSF9 APCDD1 ABCA8 EGR3 PYGM FAT1 ZFPM2 KIF2C COPZ2 ARHGAP44 RNF175 TPSAB1 KCNK7 RFX6 ANKRD29 AURKB OR2T8 HMX1 UGCG FAM216B NUDT10 CLEC9A PSG4 PRKN GADD45G SMOC2 BACH2 SPIN2A MDFI NEUROG2 FBLN2 TF PDGFD PNMA8B GPM6A IL33R SRRM3 ADAD2 CDC14A EPHA4 GPR17 GPRIN1 MRC2 OLFM1 SYNDIG1L ACVR1C BDKRB1 CYP4Z1 PLAT KIF20A FAIM2 BIRC5 PCDHGA3 JAM2 MAP1B CACNB4 TPX2 STMN2 NALCN RALGAPA2 HAND2 GRIN2A SORCS2 GCNT4 GAS1 RIPOR3 NNAT SCN3B HIC1 KLK2 SERPINF1 ANLN NRG1 CKAP2L FBXO32 MAN1A1 DIO1 UCN2 NUDT11 SLC44A5 HAPLN4 CHSY3 PTGDR2 ALDH1A3 GAS2L3 CDH23 RBPMS2 FCER1A KCNE4 GPR87 PARD3B GPR19 ZEB1 GDF3 SH3TC2 SGCD SETBP1 MYH11 GPR88 COL7A1 CERS1 KIFC2 PPP1R1B PLPPR3 CIP2A RTL3 PKMYT1 SPOCK1 CNTN1 ARHGAP11B PLA2G5 CENPE CST2 SCN1B MFRP PIF1 CYP1B1 TPRG1 PNMA8A DSCAM KCNT1 MCM10 UTS2R MRAP TMOD4 PTGIS TBX18 SLC8A3 GREM2 CCL20 KCNS2 C1QTNF4 C2CD4B RAB30 HPDL ABCA9 CACNG1 MYLK TRPM6 ANGPT4 LIN7A ALOX15B C1QTNF7 DNAH12 AKAP19 GDF10 LUZP2 LRRC70 CCL23 LRRD1 RPE65 CTSG MICAL2 AMOTL1 KLF2 DMRT3 SLN CRISPLD2 CCDC8 SPRY2 STK32A GINS1 NRIP3 GAS2 SVEP1 GPX2 NSG1 RASIP1 LVRN MAS1L SYNE3 SAA1 NOS1 TRARG1 GRID1 IL1R1 FRMD7 AGTR1 DIRAS3 TMEM150B LGALS7B CAPN8 NAGS ST8SIA2 KBTBD11 ACOT4 RGS6 ALDH3A1 PLEKHD1 NAP1L2 KLK5 CSDC2 KLK13 TLCD4 TRPM3 KLHL30 FAM149A USHBP1 PROS1 PLEKHA4 SERPINA6 ZNF536 SULT1C4 SNTG2 PAPSS2 TMEM220 TNS4 SYT17 FAM180B PPFIA2 PDGFRL PCDHGA9 SERINC5 SAMD5 CMA1 SOX17 SCN5A CDT1 ST6GALNAC1 INSYN2B ICAM5 PLCL1 MMP10 ST6GAL2 C7 TCF21 TRIP13 CDCA2 AMIGO2 GXYLT2 CFAP69 KIF4A KLB GJA3 GPR158 SAA2 MMRN1 MYO3A TSHZ2 CDCA3 HMMR TEK GABRA2 ADAMTS18 CLDN19 PGM5 SPC24 PRSS23 RUMY4 CIDEC CRP GPD1 SGSM1 AREG RTN1 ADAMTS8 DOK6 EPHA3 ADAMTSL3 SCN11A KIF13B AKAP6 RNF43 FAM228A RUMY2 NEFL XKR4 IGFN1 CLRN3 ELFN2 PTH1R NFATC4 C10orf90 MYL3 CRB2 RND3 PARM1 NRXN2 CAVIN2 RASD2 AURKA MYOM3 ITGA2 RASSF6 ADIRF SLC13A5 INS-IGF2 GSDMB SLITRK2 IGDCC4 PCOLCE CALN1 PLPPR1 PTGS2 PROX1 SLC16A12 C1orf21 SHCBP1 GLIS1 PPP1R36 GABRR1 CDK15 KRTCAP3 TPPP NTF3 SLC7A2 LRRC32 PLPP7 MPPED2 ANKRD65 PDK4 LRFN1 CITED1 ADRA1D KIF26A PLEKHH2 MEDAG PCDHB4 PDE11A PRR11 RGN KLHDC1 LINGO2 SLCO1C1 KCND3 MYH1 RGS1 SNED1 PURG MAP1LC3C RAMP3 RNFT2 EMX2 ADRB2 KLK3 C2CD4C BARX1 CACNA2D1 AVPR2 CDC20 PRKG1 DEFB1 SNCA ADCYAP1R1 SERPINA9 ITPR1 TAT PRPH MDGA1 KIF18A PCDHGC5 PTPRZ1 PRG4 MT1H SLC5A1 DCN GAREM1 RNF212 E2F1 OMD RGS2 GPC3 NCAM1 DOC2A FAM181B ADH1A LAMA3 BMPER ZNF385B COL6A6 SLC5A4 LSAMP TESC FHOD3 ERCC6L HIGD1B TNFSF11 SATB2 CH25H RFX8 CYP1A1 RYR3 H4C5 XBP1 TFAP2B NR4A3 MKI67 LGI4 EVC2 TMEM132C DACT2 TAS1R1 HDC GPR162 DNASE1L3 SYT9 TRPC3 CA8 TDRD10 DEPP1 DUSP4 STEAP2 AOC2 NTF4 CA3 SLC25A47 SLC16A11 TMEM100 C6orf15 TFPI2 HYAL1 TMC5 COL5A1 THPO IL6 C16orf89 A4GALT HOXD1 BEGAIN ZBTB16 HOXB4 SCGB2A2 TMEM130 DCT VLDLR KCNIP2 HTR2B P2RX6 SLC2A4 COL8A1 MGLL PCDH18 PLIN1 ANXA3 JCHAIN ANO1 XYLT1 CCKAR ZSCAN4 VSIG2 ADIPOQ FGF1 CRHBP PCDHB11 C3orf70 FGF19 APOB NTSR2 CLSPN CLEC10A EBF3 AKT3 ELMOD1 PDE1A PRDM5 BICC1 CLDN10 ADGRL3 TPO SLC2A14 CIMAP1C CAMK2N1 PHF21B PAX2 DACH2 CNGA3 SCARA5 DDIT4 DMBT1 JUNB LRIG1 HS3ST4 COX7A1 TRHDE LRRN3 TRIM29 LMX1A CADM3 ZNF695 SH3BGRL2 CCL14 NRG2 PACRG HRNR NTRK2 PRKAR2B CAPN6 KL ADRA2C LRRC4C LRRC10B IGDCC3 GLIPR1L2 PLP1 LMOD1 DAB1 TPSD1 PTGER4 MYH4 RARRES2 KRT16 TMEM200B SERPINE1 ADAM23 ADAM22 TRIM9 BMP4 WLS ITGBL1 COL2A1 KCNA5 KIF18B IRAK3 CDH17 LPAR4 TLCD1 AK7 CYP26A1 OPRPN HS3ST3A1 CREB5 LPP GPR142 LTBP2 PEAR1 PCBP3 GSTM5 CKMT1A CCN2 MMP23B MUCL1 TINAGL1 NEK10 NXPE4 F13A1 COL13A1 FASLG MAFA SCN2A LNPEP STAB2 ABI3BP MICU3 CHRNA7 NDRG2 IL17RD TACR1 NDC80 LAMC3 HRCT1 ITIH5 GLI3 ELN IQCH EDNRB SLC17A7 TBC1D9 ANGPT1 UGT2B15 AFF3 SYT2 CCL19 CACHD1 SKA1 PDPN GDF15 MOXD1 TMEM37 ADCYAP1 GPHRB RELN FASN EBF1 CCR10 FOLR1 ATP1A4 FRMD5 VWCE F2RL2 CHAD SELP PRRT4 CNIH3 TPSB2 ZNF296 COL17A1 HOXD3 MNMIP1 NKAPL SLC19A3 HSPA12B ANXA1 GRIA4 MMP7 PDE2A ZFHX4 CDC6 TP63 PTGER3 PABPC5 CRTAC1 CXCL14 CCNE1 PID1 AGMO ABCA10 SCN4B KCNK3 MAD2L1 TMEM240 IGF1R SLC4A8 CLDN20 SEMA6D LOX NACAD IGSF1 SDK1 MACROD2 TGFBR3 CGB7 MISP HS3ST2 HES2 MEIS2 SMYD1 GRIK1 SOWAHA EGR1 ZFP92 SPON2 KCNF1 ZSCAN23 BEX1 GLRA3 DSG4 HTR7 SPNS3 UHRF1 SASH1 SOX15 GABRP COL4A6 DNAH9 SFTPB DPEP1 TLL1 HHIP DRD2 GYPE SPATA4 CDH8 ZBTB20 CKM LRCH2 ADGRD2 DSG1 SLC14A2 HSF4 KY CCDC178 C11orf86 KCNB1 DES CACNA1C MINDY2 DMGDH KLF15 SAPCD1 GALNT9 HOXA6 SPARCL1 CRISPLD1 COL8A2 PLAAT5 PCDHB12 CXCL10 OOEP PDLIM4 CRHR2 FNDC4 AEBP1 LRRC18 SHE SYN3 FGF2 AFP ANKRD2 C14orf132 ACADL RAB3C SLC22A3 XRCC2 CNKSR2 FOXP3 PRSS27 GPX3 PTGFR MUC7 KCNJ12 SEMA6A DSC1 COL16A1 RDH5 PRDM8 ZNF704 NTRK3 DPY19L2 DPT CRYAB JPH2 NEXN CCDC148 KCNMB1 RCOR2 SORBS1 IL17B SUSD5 TCIM CPA3 USP44 FMN2 EDN2 LAMB3 MYRIP CD1C LOC728392 PCDH20 C4A PRKCA HOGA1 DEPDC1 GABRB3 HPCAL4 ILDR2 ADGRB3 SEMA5A EFCC1 PCDH9 SCN4A DDR2 HHIPL1 RASL11B BHLHE22 NR5A2 ESPL1 AHNAK2 GLI1 IRGM SCN9A OR52N4 PWWP3B IL33 LAMA1 TSPAN7 GEM COX4I2 PIGR POLQ PLN CASP12 MKX ALDH1L1 WNT9B SLC6A4 CYS1 ERN1 TPM2 MS4A2 TRIM6 OXTR OLFM4 NECAB1 AFAP1L2 HTR1F CDC42EP5 HOXD4 VSTM4 NEFM CENPA C1QTNF3 WTIP PPARG SLITRK6 TSPAN11 SGK3 WNK4 GFAP AMPD1 S100A2 CDC25C PIEZO2 ADCY4 PTGES CRIPTO PTTG1 ANGPTL5 HOPX NPTX1 AKAP12 FGF18 PIK3C2G CFD ITM2A AUNIP MPPED1 PNMA2 PALM PCK1 LRRTM1 WNT11 NR2F1 EPB42 CDH10 LAMP5 PEBP4 RGS7 ATOH8 PSG5 FAT4 MYOZ3 SLC39A4 NEGR1 STOX2 FAM43B IGFBP4 MYO7B PELI2 EFEMP1 SPAG5 HOXD8 SMIM10L2B DPP4 RD3 MXRA5 AOX1 ADGRD1 CPB2 GP2 TRO EPCIP ADGRF1 ZC2HC1A C10orf105 HMGA2 WSCD1 BNC2 HACD1 CCNA1 ELOVL5 ME1 ENAM NKX6-1 OSMR F3 FAM81B SEMA3G OR7C1 WSCD2 PRELP ABO FGF13 PLCD3 HPSE2 ANXA8 FAM181A CENPM PCDHB6 PLK2 PCSK9 SLC40A1 ADRA2A PENK CXCL12 GPER1 KIF5A BRINP1 RECQL4 RBM24 EPPK1 IRX1 IGFL1 GPR27 JAKMIP1 CFI THBS2 MASP2 S1PR1 CCDC74A FST SRL DSC3 EGR2 HYCC1 STUM PAK6 C1S NLRP12 EDNRA COL23A1 TSACC GPR12 ADAMTS1 TAFA1 UBE2QL1 CAPN13 PHKG1 ATP1A2 DLK1 ABCG2 PIR SYNDIG1 ROBO3 FGF5 KCTD4 TCEAL7 PTGDS FGF7 PPP1R27 TPH1 SPOCK3 DDIAS SLIT3 FLRT3 CCDC3 PLAC9 VAT1L FANCA LGALS7 SLC10A6 SCRG1 IGFBP5 C11orf87 SRPX2 CYP4A22 KCNMB2 GUCY1A2 SLC22A17 PER1 CPXM1 TMEM119 FLRT2 PALMD CDH22 SPINK2 HAP1 CDKN3 HSPB6 ADAMTS2 BOC HSPA6 ANGPTL7 TNNT3 CERS3 SDK2 LIFR CYP26C1 CADPS CHN2 TSLP PODNL1 CPE COL21A1 FXYD1 SLC7A14 EVA1B GHR GALNT5 CTSK PSD2 CABP1 HRC AR KIF7 NCAPH ARMH4 SEMA3C ABCB1 SSTR1 HP PBK CKMT2 NPR1 PRUNE2 PCDHB5 RBP4 MRGPRX3 ENTREP1 ATAD3B SOX11 KLK4 NPAS3 SUPT20HL1 GNG7 PDZRN3 CA4 FN1 FOXI3 UGDH DEFB132 NDN SHANK1 DRC11 SCN7A ZBTB10 DIRAS2 PCDHGB6 RYR1 XPNPEP2 LYPD6 TCF7 EIF4EBP1 GJA1 SMIM10L2A TMEM178A CLEC4F STON2 PGC XKR9 ITGB4 CDH20 MAP3K8 RAI2 MAGEA12 SLC38A11 ABCC9 B3GALT1 ANGPTL2 PAPPA2 PAPLN SFMBT2 PRIMA1 RSPO1 PIWIL2 SOBP MYBL2 SLC6A3 CMTM5 RIMBP2 KRT6B MYBPC1 CLEC4G ACKR5 FMOD TYMS LHX6 EDIL3 SPTSSB PLA2G3 ACACB SPIRE2 HOXB9 SGO1 OTX1 E2F2 PAPPA NGF RASGRF2 NEIL3 WFDC1 TWIST1 TNMD PPP1R3G TPSG1 DRD1 COL6A3 ADH4 FZD10 MT1X LEPR TENM3 PREX2 HIF3A TMEM232 ALDH1A1 FAT3 SLFN5 ABCB5 BLM LIMS3 GLT8D2 HMCN1 MT1A FHL2 DLX1 PDZRN4 ESRRB SLC1A1 RRM2 LRP1 SKA3 SEMA3E C1QL1 AQP7 ACADSB ABTB3 MGAT5 BEND5 TOP2A KLF4 KIFC1 DLG2 CORO2B KCNA1 LAG3 SAPCD2 RORB WNT9A HOXB5 CDH11 MRGPRF TMC3 RASL11A ADAMTSL1 ADAMTS15 F2RL3 KRT77 ABCC8 DLGAP2 HOXB7 ADCY8 PLD5 BMP2 TP53TG3B TMEM35A APOD CCL21 ALB ZNF334 NEK2 DKK3 DHH C4orf50 OR2L13 KLK1 NR4A1 IHO1 SYCE2 SCN3A DKK2 DLL1 ZNF385D SFRP2 RGS13 PAK5 KRT1 ENPP2 HASPIN AQP1 HJURP PCDHB7 SLC22A11 KRT24 CCDC69 ARHGAP6 COL6A2 DLX2 PTCHD1 OR2W3 SPNS2 SHISA3 PCDHGA6 CCDC85A ZNF608 KIAA0408 EBF2 MMP27 DCHS2 OSR1 SRPX GLT1D1 TNFSF12-TNFSF13 PLPPR5 ANXA13 AK5 PIANP MYCL PDE1C BTNL9 KERA NAP1L3 ZNF208 CSMD1 EDARADD STIL SCD5 CALML3 HLF UPK3BL1 BMX ACER2 NRXN3 HEPACAM MCTP2 MFAP4 LGR6 ARHGAP36 RASSF8 CEP55 SYT8 SMPD3 C2CD4A BHLHE41 HMGCS2 EME1 MMP28 COLGALT2 CACNA1G MCHR1 LIF PCSK6 CBLN1 SERPINA3 MASP1 E2F8 SALL1 GPIHBP1 PYROXD2 GLYATL2 PCDH7 SHC4 GLB1L3 IFNG TSPAN5 NAV3 SLC18A2 ETV1 MAN2A1 ID4 NKD2 EPHB1 EMCN GRPR CLMP AOC3 METTL24 CXCL2 GALNT10 BMP7 PPP1R1A ZNF365 AKR1C3 KRT15 NUF2 FBLN5 GALNT17 WNT5A PLIN4 C11orf96 DNMT3B ADRA1A RNASE4 CPZ SFRP4 ST8SIA6 CLEC3B MUSTN1 PTPN5 CDC14C AASS ASPM MET MPP7 LPL KCNA7 TBX3 KHDRBS2 MEGF11 CNTN6 ANGPTL1 PRKD1 TNFRSF25 NBEA EGFR SLC2A12 COL1A2 SLC43A1 FRZB SPATA31F1 CLEC2L AMPH CPEB1 ART5 DEPDC1B KLHL29 CDC25A KLK10 ACKR3 PCDHGA12 ZMAT4 FCN2 SCARF2 KLHDC7A GJB4 CST9 C8orf34 BNC1 MAEL TCERG1L MGARP NBEAL1 RAB39A SOCS3 DLGAP5 GAS7 MT1M HTR3A PTGER2 SERPINF2 RASD1 COLEC12 HOXB8 ITGB3 EMX1 CABYR NGFR PDZD2 SNAP25 CX3CL1 LDHAL6B CCDC177 NRN1 CRLF1 SOWAHB TUBB2B GABRG1 PTHLH KRTAP3-1 RNF186 TICRR ARPP21 SLC6A14 DSCC1 SIK1 RNF180 BBOX1 ZNF366 CPB1 STXBP6 TGFB3 RELL2 SACK1D RUNX1T1 PRSS35 TNN GATA5 POSTN OBP2B AGER BTG2 ANKK1 DLK2 TSPAN8 CCDC136 CCNJL E2F7 CCDC68 S100B THSD7A RBMS3 THSD4 DACT1 SPSB4 CPEB2 SLC7A3 NOXO1 KRT17 TNXB FYB2 IRX4 CMYA5 COL4A5 CHADL OPCML PDE5A DPP6 TMEM215 CCN4 SV2A MYOM1 GPR84 HEPACAM2 PTN CCN1 ADGRV1 NKAIN2 RP1 CHRD FLT3 HABP2 FOSL1 CRYGN PRSS12 SLIT2 CLCN1 ORC1 IQGAP3 TSPAN2 OXCT2 COL5A2 NR3C2 NPAS4 TBX5 UBXN10 UCP1 CHL1 ATAD3C KRT14 SUSD2 GCK RAD54L ARSI
Column: oncotarget-08-30265-s002.xlsx-Sheet1-The_genes_of_breast_cancer_correlated_with_PTEC

Paper: PMC5444741
